Paper: PMC8467271
Gene lists read by software from the paper's tables and supplementary files (Rummagene). Names were converted to human gene symbols, whatever the organism studied; row order is not kept.

Column: life-11-00965.nxml--Family
Caption: DUB families involved in each step of breast tumorigenesis are summarized and shown in **Table 1**  Roles of DUBs in breast cancer progressionUSP7promote chemoresistancepromote radioresistanceCyclinB1H2B, c-Myc, CCND1, ERαpromote tumor metastasisc-MycBMI1H2BKLF5PDCD4, HDAC2RNF115, BCL9, CEP131, YAP1, LATSFOXM1LSD1NEMO and upstream regulatory factors of IKKSnail1SNAI2ZEB1KPNA2ASF1AOTUD3EZH2SMAD7PD-L1β-cateninPSMD2YAPATXN3LKLF4BAP1TβRI, HIF-1Rad51
Genes (30): AR, ATXN3, BARD1, CYLD, EIF3H, KLF5, MYC, OTUB1, OTUD1, OTULIN, PAN2, RNF169, UCHL1, UCHL3, USP1, USP14, USP15, USP2, USP20, USP21, USP22, USP27X, USP28, USP3, USP36, USP4, USP44, USP51, USP9X, ZRANB1

Column: life-11-00965.nxml--DUB
Genes (20): ASF1A, ATXN3L, BAP1, BMI1, CD274, EZH2, FOXM1, H2BC21, KDM1A, KLF4, KLF5, KPNA2, MYC, OTUD3, PSMD2, SMAD7, SNAI2, USP7, YAP1, ZEB1
